Gene lists read by software from the paper's tables and supplementary files (Rummagene). Names were converted to human gene symbols, whatever the organism studied; row order is not kept.

Genes (19): AZGP1 CST4 GGH LTF MUC5B MUC5AC CTSG CD69 CLCA1 POSTN CPA3 ADRA2A C3 TPSAB1 KIT SERPINB2 BPIFA1 CSTA SCGB1A1
Column: fmolb-08-703307.nxml--Symbol
Caption: intersected with upregulated DEMis. As shown in the Venn diagrams in Figures 7B,C and **Table 3**  45 miRNA-mRNA relationshipsCST4LTFCTSGC3CSTACPA3KITSERPINB2GGHMUC5ACBPIFA1SCGB1A1ADRA2ACD69

Genes (14): CPA3 CST4 CSTA BPIFA1 SCGB1A1 LTF CTSG C3 SERPINB2 CD69 GGH KIT ADRA2A MUC5AC
Column: fmolb-08-703307.nxml--mRNA
Caption: intersected with upregulated DEMis. As shown in the Venn diagrams in Figures 7B,C and **Table 3**  45 miRNA-mRNA relationshipsCST4LTFCTSGC3CSTACPA3KITSERPINB2GGHMUC5ACBPIFA1SCGB1A1ADRA2ACD69

Paper: PMC8322703
